Paper: PMC12501493
Gene lists read by software from the paper's tables and supplementary files (Rummagene). Names were converted to human gene symbols, whatever the organism studied; row order is not kept.

Column: IJOG-2025-1612322-s004.xlsx-sheet1-Unnamed_1
Genes (48): ACE, ADRA1A, ADRA1B, ADRA1D, ADRA2A, ADRA2B, ADRB1, ADRB2, ADRB3, AGTR1, CA1, CA2, CACNA1C, CACNA1D, CACNA1G, CACNA1H, CACNA1I, CACNA2D1, CACNA2D2, CACNB1, CACNB2, CACNB3, CACNB4, CACNG1, CPT1A, CPT2, GABRA2, GABRA5, GABRA6, GABRB2, GABRB3, GABRD, GABRG1, GABRG2, GABRG3, GABRP, KCNH2, KCNJ1, KCNMA1, NR3C2, PPARG, SCNN1B, SCNN1D, SCNN1G, SLC12A1, SLC12A2, SLC12A5, TH
